Gene lists read by software from the paper's tables and supplementary files (Rummagene). Names were converted to human gene symbols, whatever the organism studied; row order is not kept.

Genes (6): C5 C7 C6 C3 C2 C4A
Column: srep04092.nxml--Label; srep04092.nxml--Gene_set_collection
Caption: strategies and thus the number of unique genes accounted for within a collection varies. **Table 3**  Number of unique gene sets and unique genes per collection used in gene set enrichment analysesHGSKC1C2C3C4C5C6C7

Paper: PMC3923229
